Paper: PMC11733591
Gene lists read by software from the paper's tables and supplementary files (Rummagene). Names were converted to human gene symbols, whatever the organism studied; row order is not kept.

Column: VMS3-11-e70197.nxml-TABLE_4-Unnamed_0
Genes (7): KRT5 KRT7 KRT4 KRT10 KRT9 KRT3 KRT1
